Paper: PMC8791796
Gene lists read by software from the paper's tables and supplementary files (Rummagene). Names were converted to human gene symbols, whatever the organism studied; row order is not kept.

Column: ACN3-9-4-s001.docx-1-Gene
Caption: The clinical features of patient identified with genetic variants are listed in Supplementary Table **S1**  Table S1. Clinical features of 11 cases identified with known/candidate genes. Table S2. Genetic mutations/variants identified in known/candidate genes in this cohort. Supplementary Methods. Methods for genetic analysis and functional analysis  Click here for additional data file
Genes (7): ALG14 CASQ1 DPAGT1 ORAI1 PGAM2 SCN4A STIM1
